Paper: PMC10215417
Gene lists read by software from the paper's tables and supplementary files (Rummagene). Names were converted to human gene symbols, whatever the organism studied; row order is not kept.

Column: animals-13-01667.nxml--Gene_Name
Caption: chick and chicken embryo lungs. The top 30 overlapped up-regulated genes are listed in **Table 3**  Top 30 common upregulated genes in the lung tissues of MG-infected chicken embryos and newly hatched chicksLog2 FCLOC770026IL4I1IL8L2AVDCXCL13IL8L1CXCL13L2CLEC5ADCSTAMPCD72L1MLKLCD72MRGPRHS100A9LOC419276MX1LOC101748032LPAR5CCL5CYBB
Genes (11): CCL5 CD72 CLEC5A CXCL13 CYBB DCSTAMP IL4I1 LPAR5 MLKL MX1 S100A9
